Paper: PMC4559289
Gene lists read by software from the paper's tables and supplementary files (Rummagene). Names were converted to human gene symbols, whatever the organism studied; row order is not kept.

Column: 12903_2015_Article_86.nxml--Gene
Caption: proteins in the PPI network which had higher node degrees (Fig. 2a). In addition, **3**  The top 5 DEGs with higher degrees in the selected modulesCTSSCCL5PLEKCCR1FPR1IL6LCKFCER1GCD19CSF1RIL8IL1BMMP9PTGS2PLAT
Genes (15): CCL5, CCR1, CD19, CSF1R, CTSS, CXCL8, FCER1G, FPR1, IL1B, IL6, LCK, MMP9, PLAT, PLEK, PTGS2

Column: 12903_2015_86_MOESM1_ESM.docx-0-Gene_symbol
Genes (704): A2ML1, AADAC, AADACL2, ABCA12, ABHD5, ABLIM1, ACER1, ACKR1, ACP3, ADA, ADA2, ADAM28, ADAMDEC1, ADAMTS1, ADGRF4, ADGRF5, ADGRL4, ADH7, AHNAK2, AIM2, AKR1B1, ALDH1A3, ALOX12B, ALOX15B, ALOX5AP, ALOXE3, AMPD1, ANK3, ANKRD29, ANKRD35, ANKRD6, ANXA6, APLNR, AQP9, ARFGAP3, ARHGAP15, ARHGAP45, ARHGAP9, ARHGDIB, ARID3A, ARL9, ARMCX3, ARRDC4, ARSA, ASPRV1, ASS1, ATP2A3, ATP6V1C2, BAMBI, BANK1, BASP1, BBOX1, BCL2A1, BDNF, BEX5, BIN2, BMF, BNC1, BNIP3, BNIPL, BPGM, BPIFC, BSPRY, BTG2, BTK, BTN3A2, BTN3A3, C11orf96, C16orf54, C1QA, C1QB, C1QC, C1S, C3, C5AR1, C5orf46, C6orf132, C7orf57, CALML5, CAPNS2, CBR3, CCDC69, CCL18, CCL19, CCL5, CCN1, CCN2, CCPG1, CCR1, CCR7, CD14, CD177, CD180, CD19, CD2, CD200, CD207, CD27, CD36, CD37, CD38, CD48, CD52, CD53, CD69, CD79A, CD93, CDC42EP3, CDCA7, CDCA7L, CDH5, CDSN, CEACAM1, CENPU, CERS2, CFH, CFI, CHAC1, CHI3L2, CHN1, CHP2, CHRNA9, CHST11, CHST15, CHST2, CIPC, CLCA4, CLDN20, CLEC1A, CLIC4, CLMP, CLN8, CMTM7, CNTNAP3, COBL, COL15A1, COL4A1, COL4A2, COMP, CORO1A, COTL1, CPNE5, CRELD2, CSF1R, CSF2RB, CSF3, CSF3R, CSRP2, CTH, CTHRC1, CTNNBIP1, CTSH, CTSL, CTSS, CWH43, CXCL1, CXCL12, CXCL13, CXCL14, CXCL3, CXCL6, CXCL8, CXCR4, CYBA, CYBC1, CYFIP2, CYP24A1, CYP27C1, CYP2C18, CYP3A5, CYP4F22, CYP4X1, CYTIP, DAP, DAPL1, DCT, DDIT4, DDIT4L, DEFB1, DEGS1, DENND2C, DENND3, DEPP1, DERL3, DHRS9, DLX3, DMKN, DNAJB9, DNER, DOK3, DSC1, DSC2, DSC3, DSG1, DUSP14, DUSP5, DUSP6, DYNLT3, E2F5, E2F8, EAF1, ECM1, ECSCR, EDEM1, EDEM2, EEA1, EGFL6, EGR1, ELF5, ELMO1, ELMOD1, ELOVL4, ELOVL7, EMCN, EML1, EMP3, ENDOU, ENG, ENO2, ENPEP, ENPP2, ENTPD1, EPCAM, EPDR1, EPHX3, EPN3, ERLEC1, ERO1B, ESAM, ESF1, ESRP1, ESYT3, EVI2A, EVI2B, EXPH5, F13A1, FABP4, FAHD1, FAM107B, FAM110C, FAM117A, FAM171A1, FAM20A, FAM3B, FAP, FBN1, FBXO16, FBXO45, FCER1G, FCGR2B, FCGR3B, FCGRT, FCMR, FCN1, FCRL5, FCRLA, FCRLB, FDCSP, FERMT3, FICD, FKBP11, FKBP2, FLG, FLG2, FLRT3, FMO1, FMOD, FNDC1, FNDC3B, FOS, FOSB, FOXN1, FPR1, FTL, FUCA2, FUT8, FXYD5, FZD10, G0S2, GANAB, GAREM1, GAS6, GASK1B, GBP6, GDA, GGH, GGT6, GIMAP2, GIMAP4, GIMAP6, GJA3, GLCCI1, GLDC, GLRX, GMFG, GNE, GNG7, GPR15LG, GPR160, GPR34, GPR65, GPSM2, GPSM3, GPX7, GRAMD1C, GRHL3, GSTA4, GUCY1B1, GYPC, GZMB, GZMK, HAS2, HBB, HBD, HCK, HCLS1, HERPUD1, HLA-DMA, HLA-DOB, HLA-DRA, HLF, HMGCR, HOOK1, HORMAD1, HPGD, HS3ST6, HSD11B1, HSD17B11, HSH2D, HSP90B1, HSPA13, HSPG2, HTR3A, HYOU1, ICAM2, ICAM3, IFFO2, IFI27, IFI30, IFITM2, IFNAR2, IGDCC4, IGFBP4, IL10RA, IL18, IL19, IL1B, IL24, IL2RG, IL32, IL6, IL7, IL7R, IMPA2, IRAG2, IRF4, IRF8, IRX4, ISG20, ISL1, ITGA4, ITGAL, ITM2C, JCHAIN, KCNA3, KCNJ8, KCNK7, KCNN3, KDELR1, KDR, KIAA0040, KIF21A, KISS1R, KLF4, KLHL21, KLHL6, KLK10, KLK7, KLRB1, KRT1, KRT10, KRT19, KRT2, KRT23, KRT3, KRT76, KRT80, LANCL3, LAPTM5, LAX1, LBH, LBP, LCE1B, LCE2B, LCE3D, LCK, LCP1, LDAF1, LDB2, LGALS1, LGALSL, LILRB1, LIME1, LRIG3, LRP4, LSP1, LURAP1L, LY6G6C, LY9, LY96, LYN, MAF, MAMDC2, MAN1A1, MAP2, MARCKSL1, MAST1, MATN2, MEF2C, MEI1, MEIS1, MFHAS1, MGP, MICAL2, MICB, MLIP, MLKL, MME, MMP1, MMP12, MMP13, MMP14, MMP3, MMP7, MMP9, MNDA, MOGS, MPEG1, MPPED2, MS4A1, MS4A4A, MUC15, MYDGF, MYL9, MYO1F, NCEH1, NCF2, NCF4, NCKAP1L, NEBL, NEFL, NEFM, NEU1, NICOL1, NID1, NID2, NIP7, NME4, NNMT, NPR3, NRTN, NSG1, NXPE3, OCLN, ODAM, ODAPH, OGN, OLFML2B, OSBPL6, P2RX4, P2RX5, P2RY8, PAG1, PANK1, PAQR5, PARM1, PCDH17, PCDHB14, PCED1B, PDE4B, PDGFD, PDGFRB, PDIA4, PDIA5, PDK1, PDZRN4, PECAM1, PGAP1, PIGW, PIK3AP1, PIM2, PIP5K1B, PIR, PKHD1L1, PKIG, PLA1A, PLA2G7, PLAAT1, PLAC8, PLAT, PLD3, PLEK, PLEKHA1, PLPP5, PLVAP, PLXDC2, PNOC, POF1B, POU2AF1, PPBP, PPCDC, PPP1R14C, PPP1R16B, PRDX4, PREX1, PROK2, PSORS1C2, PTGDS, PTGS2, PTP4A3, PTPRCAP, PTPRZ1, PXDN, QPRT, RAB30, RABAC1, RAC2, RAI14, RAMP3, RAPH1, RARRES2, RASSF2, RASSF6, RCSD1, RGS1, RGS18, RGS2, RGS20, RGS4, RGS5, RHOH, RLIG1, RNASE6, RNF166, RORA, RPN1, RPN2, RPTN, SACK1B, SACK1C, SACK1G, SAMSN1, SASH3, SDF2L1, SDR9C7, SEC11C, SEC24A, SEC24D, SEL1L, SEL1L3, SELE, SELENOM, SELENOS, SELL, SELP, SELPLG, SEPTIN6, SERINC2, SERPINB11, SERPINB7, SERPINH1, SERPINI1, SFMBT2, SFRP2, SFRP4, SH2B3, SH3KBP1, SHANK3, SHC1, SHTN1, SIDT1, SLA, SLAMF6, SLAMF7, SLC12A8, SLC15A2, SLC16A6, SLC16A7, SLC16A9, SLC19A2, SLC1A5, SLC25A43, SLC27A6, SLC2A10, SLC2A3, SLC38A5, SLC47A2, SLC7A11, SLC7A7, SLFN11, SLK, SLURP1, SMAP2, SMPDL3B, SOCS3, SOCS6, SOWAHC, SOX18, SPAG17, SPAG4, SPATS2, SPCS3, SPRR2G, SRGN, SSR3, SSR4, SSX2IP, ST6GAL1, ST8SIA4, STAP1, STK17B, STK39, STX19, STXBP5, SULF1, TAGAP, TAGLN, TAPBPL, TBC1D10C, TCF4, TCIM, TCIRG1, TDO2, TENM2, TENT5C, TGM5, TGM7, THEMIS2, THY1, TIMP1, TLCD3A, TMEM117, TMEM140, TMEM14A, TMEM156, TMEM176A, TMEM176B, TMEM205, TMEM237, TMEM263, TMEM79, TNFAIP6, TNFRSF17, TNFRSF19, TNFRSF1B, TOM1L1, TP53AIP1, TPPP3, TPST2, TRAM2, TRIM7, TRPS1, TSPAN11, TSPAN13, TUBB2A, TUFT1, TXN, TXNDC11, TXNDC15, TXNIP, TYRP1, UCP2, UGT2B17, UNG, USP53, VAV3, VCAM1, VCAN, VIM, VNN1, VNN2, VOPP1, WARS1, WDR47, WFDC1, WFDC5, WFS1, WIPF1, WNT2, XBP1, XDH, XK, YOD1, ZBP1, ZHX1, ZNF215, ZNF273, ZNF275, ZNF430, ZNF57, ZNF658, ZNF750, ZNF823, ZNRF3
